Gene lists read by software from the paper's tables and supplementary files (Rummagene). Names were converted to human gene symbols, whatever the organism studied; row order is not kept.

Genes (5): FFAR3, ACE, HCAR2, FFAR2, AGTR1
Column: nutrients-15-04626.nxml--Gene
Caption: enzyme (ACE), and angiotensin II type 1 receptor (AT1R). These primers are shown in **Table 1**  PCR primer sequencesGPR41GPR43GPR109AOLFR78ReninPRRACEAT1RR18S

Paper: PMC10650666
